Paper: PMC13078717
Gene lists read by software from the paper's tables and supplementary files (Rummagene). Names were converted to human gene symbols, whatever the organism studied; row order is not kept.

Column: v1.xml-Table_2-Gene
Genes (15): ACE, APOA1, APOE, CHMP1A, FGF5, FN1, FURIN, IGFBP3, LRIG1, LTBP2, NADK, NHERF2, PLA2G1B, TIE1, WARS1
